Paper: PMC7918547
Gene lists read by software from the paper's tables and supplementary files (Rummagene). Names were converted to human gene symbols, whatever the organism studied; row order is not kept.

Column: ijms-22-01820.nxml--Gene
Caption: **Table 1**  Descriptive statistics for the expression values of the BIRC family genes in TNBCBIRC1BIRC2BIRC3BIRC4BIRC5BIRC6BIRC7BIRC8
Genes (7): BIRC7, BIRC3, BIRC2, BIRC5, NAIP, BIRC6, XIAP
